Paper: PMC10611700
Gene lists read by software from the paper's tables and supplementary files (Rummagene). Names were converted to human gene symbols, whatever the organism studied; row order is not kept.

Column: 41598_2023_45645_MOESM6_ESM.xls-Table_S6-Unnamed_2; 41598_2023_45645_MOESM7_ESM.xlsx-Table_S7-Unnamed_2
Caption: the EAD group, including 44 up-regulated DEPs and 186 down-regulated DEPs (Fig. 2B, Table **S6**)  Supplementary Table S6
Genes (133): AACS, ACACA, ACP2, ACSL1, ADAM9, ADIPOR1, AIF1, AIFM2, ANG, ANGPTL8, ANXA5, APOE, APOL4, APP, ARG1, ARG2, ASMTL, ASTE1, ATG3, BCL2L15, C19orf12, C7, C9, CASP9, CCL19, CD40, CD9, CDADC1, CELA1, CELA3A, CETP, CFH, CFP, CNN1, CP, CPA1, CPB1, CTRB1, CTRL, CTSL, CTSS, CTSZ, CYP24A1, CYP51A1, DHCR24, DHCR7, DHX58, DNAJC5, EEPD1, EPCAM, ERG28, F11, FADS2, FAM13A, FASN, FDFT1, FDPS, FGB, FTH1, FTL, FYRD1, GADL1, GALNT12, GIMAP7, GNLY, GNS, GP5, HERC5, HMGCR, HMGCS1, HSD17B7, HSPA1A, IFI30, IFIT5, IGFBP1, ILDR1, IRF3, ISYNA1, KLC1, KLHL2, LNPEP, LPL, LSS, LYG2, MARCKSL1, MMRN2, MOV10, MPO, NAGA, NDRG1, NDRG4, NFKB2, NPC1L1, NSDHL, ORM1, PCK1, PLD4, PLIN2, PRELID1, RAB23, RSAD2, RTP3, RTP4, SC5D, SCRN3, SELP, SLC25A15, SLC25A31, SLC35B2, SLC6A6, SLC7A3, SMARCA4, SPINK1, SPNS1, SQLE, SRC, STEAP4, STING1, SYNGR2, TAP2, TAPBP, TK2, TLR5, TM7SF2, TMED8, TMEM106B, TNFAIP3, TOMM34, UGT8, UPP1, UPP2, XAF1, ZNFX1

Column: 41598_2023_45645_MOESM9_ESM.xls-Table_S9-Unnamed_3
Caption: the EAD group, including 39 up-regulated co-DEGs-DEPs and 113 down-regulated co-DEGs-DEPs (Fig. 3B, Table **S9**)  Supplementary Table S9
Genes (89): AACS, ACACA, ACSL1, AIF1, AIFM2, ANG, ANGPTL8, APOE, APOL4, ARG1, ARG2, ASMTL, ASTE1, ATG3, C7, C9, CASP9, CCL19, CD40, CD9, CDADC1, CELA3A, CETP, CFH, CFP, CP, CTSL, CTSS, CTSZ, CYP51A1, DHCR24, DHCR7, DHX58, DNAJC5, EEPD1, ERG28, F11, FADS2, FASN, FDFT1, FDPS, FYRD1, GADL1, GALNT12, GNLY, GNS, GP5, HERC5, HMGCR, HMGCS1, HSD17B7, IFIT5, IGFBP1, IRF3, ISYNA1, LSS, LYG2, MARCKSL1, MOV10, NDRG1, NFKB2, NPC1L1, NSDHL, ORM1, PCK1, PLD4, PRELID1, RSAD2, RTP3, RTP4, SC5D, SELP, SLC6A6, SPINK1, SPNS1, SQLE, STEAP4, STING1, TAP2, TK2, TLR5, TM7SF2, TNFAIP3, TOMM34, UGT8, UPP1, UPP2, XAF1, ZNFX1

Column: 41598_2023_45645_MOESM2_ESM.xls-Table_S2-Unnamed_25
Caption: and 1241 down-regulated DEGs were identified in the EAD group, respectively (Fig. 1B, Tables **S2**)  Supplementary Table S2
Genes (785): AACS, ABCB1, ABCB9, ABCC4, ABCC6, ABCD2, ABCG5, ABCG8, ABHD10, ABHD12B, ABHD15, ABHD6, ACACA, ACACB, ACAD11, ACAT2, ACLY, ACO1, ACOX3, ACSBG2, ACSF2, ACSF3, ACSL1, ACSL3, ACSL4, ACSS3, ACTL6A, ACY1, ADAMTS10, ADAMTS14, ADAMTS17, ADAMTS2, ADCK1, ADCY3, ADGRV1, ADH5, ADIPOR2, ADRA2B, ADRB3, AFAP1, AFMID, AGPAT2, AGPAT4, AGPS, AGTPBP1, AGXT, AGXT2, AIFM2, AKAP12, AKR1D1, AKT1, ALAS1, ALDH1A3, ALDH1L1, ALDH3A2, ALDH4A1, ALDH7A1, ALDH9A1, ALPI, AMD1, AMDHD1, ANG, ANGPTL4, ANGPTL8, ANKRD50, ANKS4B, ANO1, ANXA6, AP1S3, APLP2, APRT, AQP12B, AQP7, ARAP2, ARHGAP26, ARHGDIA, ARHGEF15, ARHGEF38, ARL11, ARPIN, ARRDC2, ASMTL, ASNSD1, ASPDH, ASPH, ASRGL1, ATL2, ATOSB, ATP2B1, ATP5F1B, ATP5MK, ATP5PB, ATP8B2, AVPR2, AXIN1, AXIN2, BCL6B, BCO2, BDH2, BEND5, BICD2, BMAL2, BMP3, BPHL, BPIFC, BRSK2, BTC, C18orf63, C3, C3orf52, C4orf33, C6orf120, C6orf58, CA13, CABP7, CACNA2D4, CACYBP, CALHM2, CANT1, CAPN14, CAT, CBR3, CBX1, CCDC74B, CCER1, CCN4, CCSER2, CD207, CD59, CDC14B, CDC42EP5, CDCA3, CDCA7, CDCA7L, CDH23, CDHR1, CDKN1B, CEBPA, CEBPG, CEL, CELA3A, CENPA, CEP20, CETN2, CFAP91, CHDH, CHRM2, CHST7, CIC, CKAP4, CKMT1B, CMBL, CMPK1, CNGB1, CNN3, CNP, CNTFR, CNTNAP3, COL15A1, COL16A1, COL5A1, COL6A3, COL8A2, COLGALT1, COQ7, COQ9, CORO2A, CORO2B, CORO7, COX15, COXFA4, CPAMD8, CPT2, CREB3L4, CRHR2, CRISPLD1, CROT, CRYL1, CRYZ, CSPG4, CSRP1, CTDP1, CTHRC1, CYB5B, CYP27B1, CYP3A4, CYP4V2, CYP51A1, CYP7A1, CYP8B1, CYSTM1, DBX1, DCUN1D2, DDC, DDIT3, DDO, DECR1, DGAT1, DGAT2, DGKH, DHCR24, DHCR7, DHRS1, DHRS11, DHRS12, DHRSX, DIO1, DIO2, DIP2A, DIPK2A, DKC1, DNAJB13, DNAJC22, DNMT3A, DNPH1, DOK7, DPF3, DPP10, DPY19L3, DPYS, DPYSL2, DST, DTD2, DUSP8, E2F4, EBP, EBPL, ECE2, ECHDC1, ECI2, ECT2, EEIG2, EEPD1, EGLN3, EHHADH, EIF4E2, ELAVL1, ELOVL5, ELOVL6, ENO1, ENOSF1, ENPP6, EPHX1, ERC1, ERF, ERFE, ERG28, ERO1A, ESR2, ESYT2, ETNK2, ETNPPL, EVPL, F13B, F2RL1, FA2H, FABP1, FABP2, FABP3, FABP4, FABP7, FADS2, FAH, FAHD1, FAM120A, FAR1, FASN, FBLN5, FBN3, FBXL15, FBXO9, FDFT1, FDPS, FDXR, FERRY3, FGF13, FGF23, FGFR1, FKBP11, FKBP14, FKBP4, FLRT3, FLVCR1, FLVCR2, FMO5, FRA10AC1, FRK, FTCD, FURIN, FYRD1, FZD4, G0S2, G6PD, GADL1, GART, GAS2, GATM, GBA2, GBE1, GCKR, GCSH, GFRA2, GJA1, GK, GLB1, GLB1L2, GLDC, GLIS2, GLOD4, GLTP, GNG2, GPAM, GPC4, GPC6, GPT, GPX3, GPX4, GRAMD1C, GREB1L, GRIA2, GRID1, GRM6, GSTA4, GSTM3, GSTO1, GTPBP6, GYS2, H2AZ2, HABP2, HACD2, HACD3, HACL2, HAGHL, HAL, HAP1, HBZ, HELLS, HES1, HGD, HGFAC, HIC1, HINT1, HK1, HLA-DPB1, HMGCR, HMGCS1, HNMT, HNRNPH1, HNRNPH3, HNRNPR, HPS4, HSD11B1L, HSD17B10, HSD17B12, HSD17B7, HSPA12A, HSPD1, HSPG2, IDI1, IGF2BP3, IGFBP5, IKBIP, INF2, INHBE, INSIG1, IRF6, ISM2, ISYNA1, ITGA11, ITGAL, ITPK1, IYD, JMJD6, KDELR2, KEL, KIF21A, KLF11, KLHL2, KLHL31, KLHL32, KLHL38, KRAS, KYNU, L3HYPDH, LAMA3, LAMB3, LDHD, LETM1, LHPP, LIMA1, LIPG, LLGL1, LMBR1, LMNB1, LOXL3, LPIN1, LRAT, LRRC17, LRTM1, LSM5, LSS, LTA4H, LTBP3, MAOB, MAP2K6, MAP7D1, MATR3, MCCC2, MCM3, MCM6, MCM7, MCUB, ME1, MECR, MEST, METAP2, METTL1, METTL23, METTL26, MFAP4, MFSD2A, MGST1, MINPP1, MLLT1, MLLT3, MLXIPL, MMAB, MMD, MOB4, MPV17, MRC1, MRC2, MRPL40, MRPS27, MSRB2, MSX1, MTERF2, MTHFD1, MTHFR, MTMR4, MTR, MTSS2, MTTP, MVK, MXI1, MXRA5, MYO1B, MYO6, MYO9A, MYOM3, NAA38, NAA40, NAALAD2, NAALADL1, NACC1, NADK, NASP, NAT8, NAXE, NBEA, NCEH1, NCKAP5L, NCOA2, NCR3LG1, NDRG1, NFIA, NFIX, NIPSNAP3A, NLK, NLRP12, NME4, NMRK2, NPC1L1, NR1D2, NRP1, NSDHL, NT5C2, NT5DC1, NTNG2, NUAK1, NUDT1, NUDT2, NXPE3, OGFOD3, OPTC, ORC5, ORM1, OSTC, P2RX7, P4HA1, PABPC1L, PADI2, PAFAH1B2, PAICS, PARK7, PBLD, PBRM1, PCBD1, PCBP3, PCGF5, PCYT2, PDE10A, PDE1C, PDE4DIP, PDF, PDGFRL, PDIA2, PDLIM1, PDLIM2, PDP1, PDXK, PEBP1, PEDS1, PEMT, PER2, PEX14, PFKFB1, PFKFB4, PFKP, PGAM1, PGD, PGGHG, PGM2L1, PGRMC1, PHACTR1, PHEX, PHLPP1, PHYHD1, PI4KA, PIK3R1, PIPOX, PIR, PISD, PKIB, PKLR, PLA2G12B, PLA2G3, PLCD3, PLCE1, PLCH2, PLCXD1, PLD1, PLEC, PLEKHA7, PLEKHB1, PLEKHG3, PLEKHH1, PLOD1, PLPP1, PLXNB1, PLXNB2, PNLIP, PNOC, POGLUT1, POGLUT3, PPARA, PPARG, PPAT, PPFIBP2, PPIL1, PPP1R1B, PPP1R3B, PRDX3, PRELID1, PRKACA, PRKCA, PRKDC, PRODH2, PRR15L, PRSS35, PRUNE1, PRXL2A, PRXL2C, PSKH1, PSMB7, PTER, PTGDS, PTGER4, PTPN4, PTPRD, PTPRF, PURG, PXDC1, PXDN, PYCR1, PYGL, PYGM, PYROXD2, RAB25, RAB3C, RAB8A, RBM47, RBP2, RBP5, RDH12, RDH5, RECK, RGMB, RGN, RGS12, RHOB, RHOC, RMDN1, RNASEK, RNF150, RNF24, RNF4, ROR1, RPA2, RPA3, RSBN1, RTEL1, RTN1, RTN3, RTN4, RUBCNL, RUSC1, RYR2, S100P, SACM1L, SASS6, SC5D, SCD, SCP2, SDR16C5, SDR42E1, SDSL, SELENOH, SELENOM, SELENOP, SEPHS1, SERPINA12, SERPINB1, SERPINF1, SFMBT1, SGCG, SH3PXD2A, SHBG, SHISA9, SHMT2, SHPK, SI, SIGIRR, SIPA1L1, SLC12A2, SLC13A2, SLC16A12, SLC16A13, SLC16A4, SLC22A13, SLC23A2, SLC25A42, SLC25A43, SLC26A3, SLC27A2, SLC27A3, SLC27A6, SLC29A1, SLC2A2, SLC31A1, SLC35A2, SLC35E2B, SLC35F3, SLC39A10, SLC39A8, SLC41A3, SLC43A2, SLC43A3, SLC5A2, SLC5A6, SLC6A6, SMARCC2, SMARCE1, SNTB2, SNX27, SOD1, SOD2, SORBS3, SORD, SPAG9, SPP2, SPRYD3, SQLE, SREBF2, SRM, SRPX, ST3GAL3, STARD5, STIMATE, STX1A, STXBP6, SUCLG1, SYT15, TACC2, TAGLN, TALDO1, TANC2, TBC1D26, TBXAS1, TCHP, TCP11, TDP2, TECR, TENT5A, TET3, TGFB2, THBS2, THNSL2, THRB, THRSP, TKT, TKTL2, TLE1, TLN2, TM6SF2, TM7SF2, TMC5, TMCC2, TMEM184A, TMEM205, TMEM254, TMEM263, TMEM38B, TMEM45A, TMEM47, TMEM60, TMPRSS6, TNS1, TOP2A, TP53INP2, TPI1, TPMT, TRAF5, TRAF7, TRAK1, TRIM35, TSLIG3B, TSPAN2, TSTD1, TTC1, TTC38, TTC7A, TTLL5, TUBB, TUBB1, TUBB4A, TXNDC16, TYMP, TYMS, UAP1L1, UBIAD1, UBQLN1, UCHL3, UCP2, UGDH, UGT1A1, UGT2A1, UGT8, UQCR11, USP1, UTRN, UVSSA, VANGL2, VAPB, VDAC3, VEGFA, VEGFD, VKORC1L1, VSIG10, VWA5A, WBP2, WDFY4, WDR77, WDR83, WDR90, WEE1, WIZ, WSB1, XKRX, XYLB, YBEY, YWHAG, ZC2HC1A, ZDHHC20, ZP4

Column: 41598_2023_45645_MOESM3_ESM.xls-Table_S3-Unnamed_25
Caption: 1241 down-regulated DEGs were identified in the EAD group, respectively (Fig. 1B, Tables S2, **S3**)  Supplementary Table S3
Genes (666): ABAT, ABHD2, ACADS, ACER2, ACKR5, ACO2, ACTN3, ACVR1, ADCY1, ADGRG3, ADM2, ADORA2B, AFG2A, AGXT, AIF1, AIMP2, AK1, AK7, AKAP10, ALOX5AP, AMOTL2, ANAPC16, AP5B1, AP5S1, APOE, APOL4, AQP3, AQP4, ARG1, ARG2, ARHGAP30, ARHGEF16, ARHGEF37, ARID5A, ARL10, ARL6IP1, ARL6IP5, ARMC5, ARPC1B, ASAP3, ASB13, ASCC1, ASTE1, ATF4, ATG12, ATG2A, ATG3, ATG9A, ATP2A1, ATXN2L, BACE2, BAG2, BATF2, BAX, BBOF1, BCAT2, BCO2, BDH1, BDKRB2, BHLHE41, BHMT, BICC1, BLNK, BLOC1S4, BLOC1S5, BMP1, BRI3, C18orf21, C1GALT1, C1QA, C1QL4, C1QTNF5, C1S, C3, C3orf70, C5, C5AR1, C6, C7, C9, C9orf72, CA6, CADM3, CADPS, CAMK4, CAPG, CARD10, CASP7, CASP9, CBX2, CBX4, CBX8, CC2D1B, CCDC137, CCL19, CCN1, CCNE1, CCNY, CCT3, CD200R1, CD274, CD40, CD63, CD9, CDADC1, CDC5L, CDH1, CDK17, CDKL1, CDKL5, CDKN1C, CDS1, CEBPB, CEBPD, CEL, CETP, CFAP300, CFH, CFP, CHEK1, CHIC2, CHRM5, CHRNG, CHST12, CISH, CITED2, CKM, CLDN19, CLDN3, CLDN34, CLDN6, CMPK2, CMYA5, CNGB1, COBLL1, COL11A2, COQ8A, CORO1A, COX17, CP, CPT1A, CPT1B, CPXM1, CRABP2, CRADD, CREBRF, CREG2, CSF1R, CSF2RB, CSF3R, CST7, CTAG2, CTDSP1, CTSL, CTSS, CTSZ, CXCL8, CXorf38, CYP21A2, DAB2, DAGLB, DAPP1, DBN1, DDR1, DDX21, DENND11, DENND2D, DENND3, DENND4A, DENND4B, DENND4C, DHX58, DIO3, DIPK1A, DKK1, DMRTA2, DNAJC5, DNHD1, DRAM1, DRAXIN, DUSP4, DUSP5, EBI3, ECM1, EEF2K, EFCC1, EFNA1, EGFR, EGR1, EIF4EBP3, ENG, EOMES, EPG5, EPSTI1, ERBB3, ERC1, ERRFI1, ETV4, ETV5, ETV7, EXOSC1, F11, F13B, F8, FADS6, FAM13B, FAM174C, FAM180A, FAR2, FARP2, FBP1, FBXL22, FBXO33, FBXO7, FCER1G, FCHSD2, FEZ2, FGFR4, FGL2, FIBIN, FMNL1, FNDC3B, FNDC4, FOS, FOSL1, FOSL2, FOXK2, FOXS1, FRMD4B, FRMD6, FYB1, G6PC1, GABBR2, GADD45B, GADD45G, GALNT12, GALNT14, GCGR, GDPD2, GDPD3, GDPD5, GGA2, GKAP1, GLS2, GMIP, GNA12, GNAQ, GNG13, GNLY, GNMT, GNS, GP5, GPR137B, GPR183, GPR84, GPSM2, GRWD1, GSDME, GTF3C5, GTPBP4, HBP1, HBZ, HCK, HELZ2, HERC5, HIPK2, HIVEP1, HIVEP2, HK2, HLA-DPB1, HMCN1, HOPX, HPS3, ID1, IER2, IFI44L, IFIT5, IFITM5, IGFBP1, IHH, IKBKE, IKZF5, IL10RB, IL13RA2, IL15RA, IL17RA, IL17RE, IL1B, IL1R2, IL2RB, IL2RG, IL31RA, IL4I1, IL6ST, INAVA, INO80C, INPP5J, IRAK3, IRAK4, IRF1, IRF3, IRF8, IRF9, ISCA1, ISG15, ITGAL, ITGB1BP1, ITGB2, JADE1, JAK3, JUNB, KATNBL1, KCNJ2, KCNJ9, KCNK5, KCNQ1, KDM2B, KHNYN, KIF1A, KLF15, KLHDC2, KLHL11, KLHL24, KRI1, LAMB1, LATS1, LAYN, LCP2, LECT2, LIPE, LPCAT2, LRP1, LRRK2, LSP1, LTAP1, LTB4R, LTV1, LYG2, MACC1, MAFK, MAN2B2, MANSC4, MAP3K5, MAP3K8, MAP7D2, MAPKAPK2, MARCKSL1, MARCO, MAT1A, MCOLN1, MDFI, MDFIC, MDM2, MEDAG, METTL4, MFAP3, MFRP, MICALL2, MIER2, MKRN1, MMP15, MMP25, MMP8, MMP9, MOSPD2, MOSPD3, MOV10, MPEG1, MRTFB, MSANTD4, MTHFD1L, MTMR11, MXD4, MYC, MYO1G, MYO5C, NAAA, NACAD, NAGA, NAPSA, NAV1, NCF1, NCF2, NCKAP1L, NEB, NEIL1, NENF, NFATC3, NFKB2, NFKBIA, NFKBIE, NINJ1, NLRC5, NLRP12, NMD3, NOA1, NOD1, NPNT, NR0B2, NR1D1, NR4A3, NRARP, NRBP2, NRG2, NRROS, NSUN6, NUDT12, NXPE3, OCLN, OGA, ORM1, OSBPL3, OSR2, OTUD4, OXTR, P3H4, PARP14, PARVG, PCK1, PCSK1, PCSK5, PDZD7, PELI2, PGLYRP2, PGS1, PHGDH, PHKA2, PIK3C2A, PIK3C3, PIK3CD, PIM3, PIP4K2B, PIP4P1, PITHD1, PKM, PKP1, PKP3, PLA2G15, PLCL2, PLD4, PLEKHG3, PLEKHG5, PLEKHG6, PLEKHG7, PLEKHH2, PLK3, PLPP2, PLVAP, PLXNC1, PNKP, PNP, PNPLA2, PNRC1, PPFIBP2, PPM1J, PPM1K, PPP1CC, PPP1R10, PPT2, PRDX6, PRELID3B, PRF1, PROS1, PRSS57, PSAT1, PSMB8, PSMB9, PSMF1, PTAFR, PTDSS1, PTGER4, PTGIS, PTPN13, PTPN9, PTRHD1, PUS3, QSOX1, RAB20, RAB32, RAB37, RAB40C, RAC2, RAPGEF5, RARS1, RBCK1, RBMS1, RCBTB1, RCL1, RCSD1, REL, RELB, RELL1, RHOG, RIMS2, RIOK1, RIOK2, RIPK2, RIPK3, RMDN3, RNF213, RNF31, RP2, RPF2, RPS6KB1, RSAD2, RTP3, RTP4, SACK1C, SAMD9L, SAMSN1, SAT1, SBNO2, SCYL2, SDAD1, SDS, SELP, SESN1, SF3A1, SGK1, SH3BP5, SHLD2, SHROOM2, SIDT2, SIK1, SLAIN2, SLC12A9, SLC17A2, SLC1A5, SLC20A2, SLC25A11, SLC25A25, SLC25A29, SLC25A33, SLC25A38, SLC2A6, SLC32A1, SLC35B4, SLC38A2, SLC38A6, SLC39A1, SLC39A6, SLC41A1, SLC43A2, SLC45A4, SLC49A4, SLC6A15, SLC9A3, SLC9B2, SMAD9, SMC6, SMCHD1, SNX25, SNX33, SOAT1, SOCS1, SOCS2, SOCS3, SPATC1L, SPATS2, SPI1, SPIDR, SPINK1, SPNS1, SPNS3, SRC, SSH2, STARD10, STARD3, STAT1, STAT2, STAT3, STAT4, STEAP4, STING1, STON1, STX2, SURF6, SYTL3, SYTL4, TAMALIN, TANK, TAP2, TAX1BP1, TBC1D15, TBC1D30, TCF7, TCN2, TDP2, TDRD7, TERF2, TFEB, THAP8, TIFA, TIPE2, TK2, TLR5, TM4SF4, TMC8, TMCC3, TMEM17, TMEM170A, TMEM175, TMEM176A, TMEM179B, TMEM67, TMEM86A, TNFAIP2, TNFAIP3, TNFRSF1B, TNFRSF25, TNIP1, TNPO2, TNXB, TOB2, TOE1, TOM1, TOMM34, TPH1, TPTE2, TRIB1, TRIB3, TRIM63, TRPM4, TRPV1, TTC31, TWF2, TWSG1, TYK2, U2AF1, UCKL1, UGP2, ULK1, UMODL1, UNC119B, UNC5A, UPP1, UPP2, URB1, USB1, USP18, VAC14, VAMP7, VASN, VAV1, VCAN, VPS37B, VPS45, VPS9D1, WAS, WDFY2, WDR3, WDR45, WDR91, XAF1, XKR5, XKR8, ZAP70, ZCCHC14, ZCCHC24, ZCCHC4, ZCCHC7, ZNF704, ZNF800, ZNFX1, ZNRF2, ZSWIM5

Column: 41598_2023_45645_MOESM10_ESM.docx-1-Gene
Caption: 5 EAD individuals and 5 NAD individuals were identified in each replicate, respectively (Table **S10**)  Supplementary Tables
Genes (15): ACACA, APOE, CTSS, CTSZ, CYP51A1, DHCR24, DHCR7, FADS2, FDFT1, GADL1, HSD17B7, LSS, PCK1, PLD4, TK2
